Paper: PMC13747828
Source: Rummagene, which extracts columns of genes from supplementary tables. Genes are given as human symbols even where the study used another organism, and not in the table's order.

Column: Table_1.docx-0-Code
Genes (6): SERPINA1, SERPINA4, SERPINB5, SERPINB6, SERPINB8, SERPINB9
